Source: Rummagene, which extracts columns of genes from supplementary tables. Genes are given as human symbols even where the study used another organism, and not in the table's order.

Genes (21): CFHR1, POLR3H, CKLF, C9, NUCLEOLIN, SUPT20H, POLR3G, C4A, POLR3F, C6, TBL1XR1, C3, MIEN1, CD82, C7, PLAC8, C2, RBM5, C12orf57, BBS9, C5
Column: 41467_2025_64952_MOESM1_ESM.pdf-2-Unnamed_0

Genes (22): MIEN1, POLR3H, C12orf57, POLR3G, POLR3F, CFHR1, RBM5, C5, BBS9, C4A, CDV3, C9, C3, CKLF, TBL1XR1, NUCLEOLIN, C6, C7, PLAC8, C2, CD82, SUPT20H
Column: 41467_2025_64952_MOESM1_ESM.pdf-3-Atom

Paper: PMC12615774
